Paper: PMC12137433
Source: Rummagene, which extracts columns of genes from supplementary tables. Genes are given as human symbols even where the study used another organism, and not in the table's order.

Column: 401_2025_Article_2898.nxml-Table_1-ne
Genes (14): APOE CNTN2 DUSP10 EIF2AK3 KANSL1 LRRK2 MAPT MOBP NFASC PLEKHM1 RUNX2 SLCO1A2 STX6 TRIM11

Column: 401_2025_Article_2898.nxml-Table_1-Gene_product
Genes (9): APOE DUSP10 EIF2AK3 MOBP NSL1 PLEKHM1 RUNX2 SLCO1A2 TRIM11
